Source: Rummagene, which extracts columns of genes from supplementary tables. Genes are given as human symbols even where the study used another organism, and not in the table's order.

Genes (19): TP53, VEGFA, TNF, F2, EGF, IL6, MMP9, CASP8, PTEN, CXCL8, ESR1, PPARG, MYC, CRP, TGFB1, MMP2, IL1B, AKT1, IL10
Column: medi-101-e32190.nxml--Core_targets
Caption: The **5**  Information about the core target of the treatment of sinus bradycardiaAKT1IL6VEGFATNFIL1BMMP9TP53EGFESR1MMP2MYCCXCL8IL10CASP8PPARGTGFB1PTENCRPF2

Paper: PMC9750526
